Paper: PMC8113467
Gene lists read by software from the paper's tables and supplementary files (Rummagene). Names were converted to human gene symbols, whatever the organism studied; row order is not kept.

Column: 41598_2021_Article_89279.nxml--Gene_name
Caption: the differential methylation has been linked to tissue specific gene expression (Zhang et al. **2**)  Representative uniquely methylated CpG sites with genesPKP3S100A5TNNT2ITIH1SLC25A47RDH16CTRB2TMED11CPA1
Genes (8): CTRB2 CPA1 TNNT2 SLC25A47 S100A5 RDH16 PKP3 ITIH1
